Paper: PMC13789817
Gene lists read by software from the paper's tables and supplementary files (Rummagene). Names were converted to human gene symbols, whatever the organism studied; row order is not kept.

Column: 41467_2026_78406_MOESM3_ESM.xlsx-9_Data_Cys_Pfam-Unnamed_4; 41467_2026_78406_MOESM6_ESM.xlsx-Fig6b-Unnamed_4
Genes (117): ACTMAP, AGR2, AGR3, ATXN3, BIVM, BLMH, C5orf63, CAPN1, CAPN10, CAPN11, CAPN12, CAPN13, CAPN14, CAPN2, CAPN3, CAPN5, CAPN7, CAPN8, CAPN9, CLIC2, CLIC3, CLIC4, CTSB, CTSC, CTSF, CTSH, CTSK, CTSL, CTSO, CTSS, CTSV, CTSW, CTSZ, CYLD, DNAJC10, DNAJC16, DORIP1, DUSP11, DUSP13B, DUSP23, DUSP26, DUSP28, DUSP29, DUSP3, ERP44, GLRX, GLRX2, GSTO1, GSTO2, GSTP1, GUCD1, IFI30, JOSD1, JOSD2, MINDY1, MINDY2, MINDY3, MINDY4, OTUB1, OTUB2, OTUD3, OTUD5, OTUD6A, P4HB, PDIA2, PDIA3, PDIA4, PDIA5, PDIA6, PRDX5, PRDX6, PTGES2, PTP4A1, PTP4A2, PTPMT1, QSOX1, QSOX2, RNGTT, TMX1, TMX3, TMX4, TXNDC11, TXNDC15, TXNDC5, TXNRD1, TXNRD3, UCHL1, UCHL3, UFSP1, UFSP2, USP10, USP12, USP15, USP17L1, USP17L10, USP17L11, USP17L12, USP17L13, USP17L15, USP17L17, USP17L18, USP17L19, USP17L2, USP17L20, USP17L21, USP17L22, USP17L24, USP17L3, USP17L4, USP17L5, USP17L8, USP18, USP35, USP44, USP46, USP50, ZUP1
